Paper: PMC8534916
Source: Rummagene, which extracts columns of genes from supplementary tables. Genes are given as human symbols even where the study used another organism, and not in the table's order.

Column: cells-10-02695.nxml--Unnamed_0
Caption: and LINES protocols. The same SNPs were confirmed by WES analysis (bold capital letters; **Table 1**)  SNPs correlated with drug resistance. The asterisk highlights drugs included in the treatment protocols adopted for the patient. Bold capital letters indicate the presence of the risk SNPs alleles found in the analyzed samples (a lowercase letter indicates the additional change of the allele observed by WES with the frequency <5%). Note: The genetic variants included in this study represent SNPs. The chosen SNPs and the recommendations provided are based on the highest scientific level of evidence (1 and 2) according to Pharmacogenetics Knowledge Base (PharmGKB), drug regulatory agencies (FDA, EMA), and international pharmacogenetics consortia (mainly CPIC and DPWG). (www.pharmgkb.org, accessed on 1 September 2019)DrugAzathioprineTPMTNUDT15Carboplatin *ERCC1GSTP1MTHFRNQO1XRCC1Cyclophosphamide *SOD2TP53Cisplatin *XPCDoxorubicin *Etoposide *OpioidsIrinotecanSEMA3CUGT1A1MercaptopurineMethotrexateSLCO1B1MTRRATICOndansetronThioguanineVincristine *
Genes (15): ERCC1, XPC, XRCC1, GSTP1, MTRR, UGT1A1, ATIC, MTHFR, SLCO1B1, NQO1, NUDT15, SOD2, SEMA3C, TPMT, TP53
